Paper: PMC6594332
Source: Rummagene, which extracts columns of genes from supplementary tables. Genes are given as human symbols even where the study used another organism, and not in the table's order.

Column: BMRI2019-7246491.nxml--mRNAs
Caption: paraoxonase 3 (PON3)) were continuingly validated by qPCR in chronic rhinitis and NPC tissues (**Table 4**)  The p values of the differentially expressed lncRNAs and nearby mRNAs by microarray and qPCRCDKN2BSLC2A1ALDOCISG15IER3TXNIPKAT5ITGA5FASNDYRK1ASIK1PON3
Genes (12): ALDOC, CDKN2B, DYRK1A, FASN, IER3, ISG15, ITGA5, KAT5, PON3, SIK1, SLC2A1, TXNIP
